Paper: PMC4477864
Source: Rummagene, which extracts columns of genes from supplementary tables. Genes are given as human symbols even where the study used another organism, and not in the table's order.

Column: supp_jcb.201408083_JCB_201408083_TableS2.xlsx-Sheet1-Unnamed_1
Caption: Supplemental Material
Genes (120): KIF15 KRT13 MYH9 ACTC1 STMN1 DYNC1I2 CLASP1 KIF5B CFL1 CKAP5 VCL DNM2 TUBAL3 KRT9 TUBA3C CLIP1 ZYX KIF3A MSN TUBB2B ACTR2 ROCK2 MAP1A TBCB ANLN DYNC1H1 EZR KRT2 KIFAP3 TUBB3 MAP1B ARPC2 PFN1 MYH10 KIF11 CAPZB ARPC5 TUBB6 TUBA1A KIF3B CKAP4 KRT14 CFL2 CLIP2 TUBA4A HTT TUBA1C CENPF CAPZA2 OPA1 RDX TPX2 NUMA1 CENPE KLC2 MAP1S TUBB MYO1C DCTN2 FLNC TLN1 KRT5 MYL6B ACTN1 SEPTIN2 FLNB DCTN4 SEPTIN9 DST KRT8 YWHAH KIF21A TPM2 TUBA4B TBCA TUBB2A IQGAP3 KRT1 MAPRE1 MAP4 KIF2C ACTN4 LMNB1 TPM3 KLC1 DCTN1 LMNB2 VIM EPB41L3 PLEC TTLL3 TLN2 EML4 TBCE FLNA ACTBL2 PLS3 CLASP2 ROCK1 ACTG1 IQGAP1 DNM1L KLC4 MACF1 LCP1 TMOD3 TUBB1 TPM4 TTL LMNA KIF20A EPB41L2 KRT27 CAPZA1 MYH14 ARPC1A TWF2 KRT10 DNM1 TUBA8
